Paper: PMC10787997
Gene lists read by software from the paper's tables and supplementary files (Rummagene). Names were converted to human gene symbols, whatever the organism studied; row order is not kept.

Column: 12967_2024_Article_4862.nxml-Table_2-Primers
Genes (7): BGLAP, EZH2, KDM6A, GAPDH, KDM6B, SUZ12, EED
